Paper: PMC5972980
Source: Rummagene, which extracts columns of genes from supplementary tables. Genes are given as human symbols even where the study used another organism, and not in the table's order.

Column: zgfazz-19-8-545.nxml--Symbol
Caption: 为了研究过表达GPC5对A549细胞基因表达变化影响, 我们将稳定转染GPC5和空白载体组的A549进行了高通量转录组测序。转录组测序结果显示, 稳定转染GPC5之后有876个基因表达显著升高, 而1, 232个基因表达显著降低。对下调基因进行基因本体论(gene ontology, GO)分析发现具有“positive regulation of cell proliferation”功能的47个基因被显著富集(图 3和**表 1**)  47个具有正性调节细胞增殖功能的基因47 downregulated genes of Gene Ontology item "positive regulation of cell proliferation"CXCL5BMP4PBX1PTGS2FGFR1ADRA1DIGF1RSOX2TNS3B4GALT1FGFR2FGFR4TP63MST1REDN2EDN1NKX2-5KLF5CD40PRAMESOX4GLI1CARD11ID2GLP2RSTAT1HES1FGFR3HIPK1PLA2G4ASCG2TGM2VIPR1PRKCQIL15CCL2TBX3PTK2BTBX18PDGFBCD38STSFLT4ID4ADAM10KRT6ABLM
Genes (47): ADAM10, ADRA1D, B4GALT1, BLM, BMP4, CARD11, CCL2, CD38, CD40, CXCL5, EDN1, EDN2, FGFR1, FGFR2, FGFR3, FGFR4, FLT4, GLI1, GLP2R, HES1, HIPK1, ID2, ID4, IGF1R, IL15, KLF5, KRT6A, MST1R, NKX2-5, PBX1, PDGFB, PLA2G4A, PRAME, PRKCQ, PTGS2, PTK2B, SCG2, SOX2, SOX4, STAT1, STS, TBX18, TBX3, TGM2, TNS3, TP63, VIPR1
